Paper: PMC9314667 (part 4 of 6)
Source: Rummagene, which extracts columns of genes from supplementary tables. Genes are given as human symbols even where the study used another organism, and not in the table's order.

Column: Table_1.xlsx-Regulons-USF2
Genes (86): ADGRA3 ADIPOR1 ADIPOR2 AFDN AGAP3 AGFG1 AKT1 ATP10A BACE2 BANP BCL2 BRD7 BTBD3 CHD1 CLIP2 CTDNEP1 EEIG1 ELMO2 EPN1 FAM53B FAM81A FARP1 FASN GBA1 GPR161 GPX4 HNRNPUL1 HSF1 INPP4B ITPKB MAPK3 MARVELD1 MAZ MBD6 MBP MINDY2 MLLT6 MTPAP NOTCH1 NRCAM OTUD4 OXR1 PCIF1 PDZD8 PHLDA2 PIM3 PKMYT1 PPARGC1B PTGFRN PTP4A1 PTP4A3 RFNG RMND5A RNPEP RRS1 RYK SLC1A4 SLC25A16 SLC25A39 SLC44A1 SMARCB1 SOX13 SPSB2 ST3GAL5 ST6GAL1 TANC1 TBC1D20 TGIF1 TGIF2 TMC6 TMEM150A TMEM219 TRIB2 TRIM33 TTL TYRO3 USF2 VGF WIPF1 WWTR1 ZBTB2 ZC3H7B ZCCHC14 ZFTRAF1 ZNF362 ZNF496

Column: Table_1.xlsx-Regulons-HES6
Genes (343): ABHD13 ABHD2 ACAD9 ACSL3 ADAM23 ADAMTS2 ADCY1 ADGRL1 AFF3 AKIRIN1 AMDHD2 ANAPC1 ANKRD30B ANKRD6 ANXA11 AP1B1 APH1B APOLD1 ARSG ATAD3A ATP10A ATP11A ATP5F1D ATP6AP1 ATP6V0A1 ATP6V0D2 ATP6V1G1 ATP6V1H B3GAT1 BAMBI BCAS3 BCL7A BEST1 BFAR BIRC7 BNC2 BRI3BP BRWD3 BTBD10 BTG3 BTRC C19orf12 CA14 CABLES1 CACNA1H CCDC6 CD55 CDC16 CDH3 CDK5R1 CEACAM1 CELSR1 CES1 CFAP418 CHAC1 CHCHD10 CHPT1 CHST9 CLCN5 CLCN7 CLDN14 CLN6 CNDP2 COL14A1 COLEC11 COLEC12 CORO1B CREM CRK CROCC CTSD CYGB CYP27A1 DAB2 DAZAP1 DBP DDX31 DENND2B DGCR8 DHCR7 DIP2B DIPK1B DLGAP1 DPP7 DYRK2 EEIG1 EIF4EBP2 ELP3 ENPP1 EPB41 EPHA4 ESR2 ESRRA EXPH5 FAHD1 FAM168B FAM174C FAM50A FAM76A FAM89A FASTKD4 FBLN1 FBXO36 FBXW4 FRMD8 FSD1L FYN FZR1 GAB2 GAD1 GALNT3 GAS2L3 GCC1 GGA1 GGA2 GHDC GK GLRX5 GLS GM2A GNPTAB GNS GPAM GPD2 GPM6A GPR137B GPR143 GRAMD4 GRB10 GREB1 GRTP1 GSDME HDHD3 HES6 HIP1R HLX HMOX1 HPS1 HSD17B1 IFFO1 IGF2R IGFBP2 IGSF8 IL6R ILKAP IQCE ITGA7 ITPKB ITPRIP JAKMIP2 KAT2A KCNJ2 KCTD17 KDM1A KIF3B KRTAP19-1 KYAT1 LAMA1 LDB1 LMLN LMNB2 LONP1 LONRF1 LPCAT1 LRP3 LRP4 LRRC4 LRRC8A LSS LUM MAD2L1BP MAFG MAPK12 MAPK4 MC1R MCF2L MCRIP2 MECR MED15 MET MICAL1 MKNK1 MMP14 MMS19 MSTO1 MTRF1L MTUS1 MVD MXRA7 MYH14 MYO10 MYO1D MYO9B NAGLU NAV2 NBL1 NCALD NCLN NFKBIZ NHERF1 NHSL1 NOX4 NSMCE3 NT5DC1 NUDT4 NUFIP2 NXN OCA2 ONECUT2 OPTN OSTM1 PAG1 PANK3 PAX3 PCNX3 PDE4D PDE5A PDIA5 PDK4 PDZD4 PFKP PGLS PIK3CD PIP4K2C PITRM1 PLAAT1 PLD1 PLEKHG1 PLEKHG4B PLXNC1 POPDC3 PPARA PPARGC1B PPFIBP2 PPRC1 PRKCH PRUNE2 PTP4A1 QSOX2 RAB17 RAB3C RAB6B RAP2B RASGRP3 RASSF3 RDH13 RELT RERE RETREG2 RFLNB RFTN1 RGS12 RNLS ROBO2 ROR1 RRAGD SAMD8 SAMM50 SAP30L SCARB1 SDF2L1 SEMA4C SEMA5A SEPHS1 SH3PXD2B SH3TC1 SHLD2 SIGIRR SIRAL2 SLC11A2 SLC15A4 SLC16A6 SLC16A7 SLC25A25 SLC25A28 SLC25A32 SLC25A39 SLC27A4 SLC37A1 SLC38A12 SLC38A8 SLC39A11 SLC4A2 SLC66A2 SLC6A15 SLC6A17 SLC7A11 SLC7A4 SLC7A5 SLCO5A1 SLK SNAPC4 SNCA SNX8 SOCS2 SPRING1 SS18L1 STAM STK39 STXBP6 SUN2 SUPV3L1 SYT14 TACC1 TBC1D14 TBX2 TCFL5 TDRD3 TDRD7 TLE1 TLNRD1 TMC6 TMEM204 TNFAIP3 TNFSF13B TNK2 TPST2 TRPM1 TSPAN17 TSPAN9 TYRP1 TYSND1 UAP1L1 UCK1 UGCG UQCC6 URGCP VEGFB VLDLR VPS18 VTI1B WAPL WASL WDFY1 WDR81 WDR90 WIPI1 ZBED4 ZFAND5 ZFYVE27 ZG16B ZMYND11 ZNF598

Column: Table_1.xlsx-Regulons-SOX4
Genes (308): ABR ACTR3 ADNP ADRB2 AFF4 AKAP13 ALDH2 ANKRD11 AP1S2 AP2B1 APLP2 ARID1A ARID5B ASAH1 ATP1A1 ATP5MC3 B3GALNT1 BASP1 BAZ2B BCAN BCL11A BDH2 BPTF C21orf91 CAMKK2 CAND1 CANX CBFA2T2 CBFB CCND1 CCNG1 CDC42EP3 CDH19 CDH3 CDK17 CDKN1B CDYL CELF2 CHD7 CHKA CHMP1B CHN2 CHST10 CNOT6 CNTN1 CPE CPNE1 CRABP1 CTBP2 CTHRC1 CTNNB1 DAB2 DAB2IP DAPK1 DBN1 DCAF8 DCT DENND2B DIP2B DIP2C DLX5 DNMT3A DPP4 DPYSL2 DPYSL5 DYNC1H1 DYNLL2 E2F3 EFHD1 EGR1 ELF1 EPB41 EPHA4 EPS15 FAM124A FAM161A FAM53B FARP1 FBLN1 FBXO11 FEZ1 FGD4 FGF9 FGFR1 FKBP1A FKBP5 FN1 FNIP2 FOS FXYD6 FYN FZD3 GAB2 GAS7 GDPD5 GFOD2 GGNBP2 GLUL GNAL GNAS GPRC5B GSTM4 GSTO1 HDAC4 HDIP1 HEBP2 HIC2 HLX HMG20B HOOK3 HOXA10 HSD17B12 HSP90AB1 ID2 ID3 IFT81 IGF1 INPP4B IVNS1ABP JAM3 JARID2 KCNJ12 KCTD2 KDM2A KDM4B KDM5B KIF1B KIF26B KIF5C KLF6 KLHL24 KMT5B LDB1 LHX6 LIMD2 LMBR1L LMF1 LONP2 LPCAT2 LRFN4 LRP12 LRP5 LRRC4 LRRC8B LYRM2 MAF MAP2K6 MAP4K3 MAPK1 MAPK10 MARCKS MARCKSL1 MBOAT2 MBP MDM2 MEF2C MEGF9 METTL9 MGAT4A MGMT MGST3 MITF MMP17 MPZ MSI2 MTUS1 MXI1 MYO16 MYOZ2 NARF NBL1 NCAM1 NCK2 NEDD9 NIN NOL4L NR4A1 NR4A3 NUDT3 NUDT4 NUFIP2 OLFM1 ONECUT2 OSBPL2 OSBPL8 OTUD7B PAQR8 PDE10A PDE4DIP PDE9A PHACTR2 PHF20 PHF20L1 PIK3R1 PITX2 PLP1 PLXNA1 POGK POLD4 POU3F1 PPARGC1A PPDPF PRDX2 PRKD3 PRP4K PSD3 PSMA7 PTK7 PTMA PTPN1 PTPRS QDPR QKI QPCT RAB1A RADIL RALGDS RAP1GAP RAP2A RASGEF1A RBBP4 RBM38 RBM41 RFLNB RIMKLB RIPK4 RMND5A RTN4 SEMA5A SEMA6D SESN3 SGK1 SH3BGRL SH3BP5 SH3YL1 SHCBP1 SHF SIAH1 SLC23A2 SLC6A17 SLC7A2 SLC7A8 SMARCAD1 SMARCC1 SNAI2 SNN SORBS1 SORT1 SOX4 SOX6 SPTAN1 SPTBN1 SPTBN2 SRSF10 SS18L1 SSPN SSTR2 STK38L STMN1 SVBP SWAP70 SYT11 SYTL2 TANC1 TBX2 TCEA2 TCF3 TET1 TFAP2A THSD7A TLE3 TMEM215 TMEM94 TNRC6C TP53I11 TPM3 TRAF4 TRIB1 TRIB2 TRIT1 TTYH3 TUBA1A TUBB2A TUBB2B TYRP1 UBAP2L UGP2 VEPH1 VLDLR WIPI1 WNK2 YPEL2 YY1 YY1AP1 ZCCHC14 ZEB2 ZFAND3 ZFAND5 ZFTRAF1 ZNF184 ZNF281 ZNF362 ZNF397 ZNF451 ZNF462 ZNF532 ZNF593 ZNF664

Column: Table_1.xlsx-Regulons-MYC
Genes (568): A1BG AASDHPPT ABCC10 ABCC5 ACO2 ACP5 ACSL1 ADAM10 ADAR ADD1 ADIPOR2 ADISSP ADRA2A ADRB2 AGPAT3 AGPAT5 AIMP1 AIMP2 AKAP13 AKAP8L ALDH1A2 ALDH2 ALG8 ALKBH2 AMDHD2 ANAPC7 ANKHD1 ANKRD13D ANKRD27 ANKRD30B ANXA4 AP3D1 APBB1 APCDD1 APLP2 APOE ARID5B ARL10 ARL8A ARMC6 ARMC9 ARMCX1 ARMCX4 ARSG ASAH1 ASPNAT ATAD3B ATG4B ATP1A1 ATP5F1A ATP5F1B ATP6AP1 ATP6V0D1 ATP6V1B2 ATP6V1C1 ATP6V1F ATP6V1G1 B4GALT4 B4GALT5 BAZ1A BCL11A BHLHE41 BICD2 BIK BMPR2 BRI3 BYSL C11orf96 C1orf216 C21orf91 C2CD3 C8orf33 CAB39L CACNA1A CAPN3 CCDC3 CCL18 CCND1 CCS CCT6A CD36 CD40 CD63 CDC16 CDC42 CDC42EP3 CDCA7 CDH1 CDH3 CDK2 CDKN1B CDKN1C CELSR1 CENPT CES1 CFDP1 CHAC1 CHCHD6 CHKA CHST10 CHST9 CLCN6 CLPTM1 CLPTM1L CMTM4 CNDP2 CNOT6 CORO1B COX6C CPNE1 CPVL CSNK2A1 CTNNA1 CTNNB1 CTSA CTSD CTSF CYCS CYTH3 DAB2 DAPK1 DBI DCPH1 DCTN1 DCUN1D5 DDI2 DDX10 DDX21 DDX28 DGCR6 DHRS7 DHX33 DHX37 DIP2B DIP2C DIPK1B DNAAF5 DNAJB11 DNMT3A DOCK7 DOK5 DPP3 DPP7 DSTYK DUSP10 DYNC1H1 ECE2 EFHD1 EGR1 EIF3A EIF5B ELAVL1 ELMOD3 EML4 ENO2 EPB41L3 EPHA4 ERBIN ERC1 ERP29 ESRP1 ESS2 ETS1 EXOC3 EXOSC4 F3 FAHD1 FAM167B FAM168A FAM178B FAM53B FASTKD3 FASTKD4 FBXO11 FBXO44 FCGRT FEM1B FERRY3 FGD4 FLAD1 FMN1 FNBP1 FNIP2 FOXF2 FXYD6 FYTTD1 G3BP2 GAB2 GALM GALNTL6 GAPDHS GBA1 GFOD1 GJB1 GLA GLMP GLUL GMPPA GNAL GNAS GNB4 GPAM GPM6A GPM6B GPNMB GPR143 GPR161 GPRC5B GRB10 GREB1 GRINA GRSF1 GTPBP4 GYPC GZF1 HACD1 HACD3 HDIP1 HEBP2 HEXA HIC2 HK2 HMGCR HMGCS1 HMOX2 HNRNPF HNRNPH3 HOXC9 HPGD HPS1 HPS4 HS1BP3 HSP90AB1 HSP90B1 HSPA12A HTRA3 HYCC1 ID2 IDH1 IGF2R IL6R ILKAP ILRUN IMP3 IMPDH1 INPP4B INTS3 IQCE IRF4 ITPKB JARID2 JAZF1 KCNAB2 KDM2A KDM5C KIF1A KIN KLF13 KLF6 KMT5B KRAS KRT27 LAMA1 LIMD2 LINS1 LMF1 LONP2 LPIN1 LRFN4 LRPPRC LRRC14 LRRC8D LSS LTO1 MAD1L1 MAP2K5 MAPK10 MARCKSL1 MBP MC1R MCF2L METTL9 MGA MIA3 MIDN MIIP MITF MLANA MMP17 MRPL15 MRPL36 MRPS5 MRPS9 MSTO1 MTDH MTUS1 MVD MYC MYO10 MYO16 MYO1D NAA15 NAMPT NANOS1 NAPG NAV2 NCALD NCOA3 NCOA6 NDUFAF4 NDUFS7 NEU1 NFKBIE NIN NKAIN1 NLN NOAZFP NOL7 NOL8 NOLC1 NOP16 NR4A1 NR4A3 NTAN1 NUCLEOLIN NUDT3 NXT1 OAT OCA2 OGFR OLFM1 OSBPL2 OSTC PAAF1 PACSIN2 PAEP PAK1IP1 PANX1 PAX3 PCMT1 PDE6D PDK4 PDP2 PDRG1 PEPD PES1 PFDN4 PGK1 PGM2L1 PI4KB PIK3CB PINX1 PIP4K2A PLA2G15 PLA2G4A PLP1 PLTP PLXNA1 PNO1 POGK POLR1F POLR1G POR POU3F1 PPARGC1B PPFIA1 PPIA PPIB PPP1CA PREPL PRMT7 PRPF38B PRPF39 PSAP PSEN2 PSMA7 PTRH1 PWP1 PYCR1 QDPR QTRT2 RAB11FIP4 RAB1A RAB27A RAB29 RAB38 RAB3C RAB5B RAB6A RAB7A RAB9A RAC3 RALYL RAN RANBP2 RAP2B RASGEF1A RASSF3 RBM4 RBM4B RBMS1 RCE1 RFTN1 RGS12 RGS14 RHOQ RIDA RIMKLB RIOK2 RIPK4 RNF13 RNF144B RNF4 RNMT RP9 RPS6KB2 RPS6KC1 RRBP1 RRP1 RRP1B RSF1 RSRP1 RSU1 RTTN SAT1 SCARB1 SCARF2 SCO2 SDCBP SEC11C SEMA6A SEMA6D SEPHS2 SERPINF1 SERPINI1 SETX SGK1 SH3RF3 SHE SHPRH SIAH1 SINHCAF SKP2 SLAMF7 SLC11A2 SLC19A1 SLC1A5 SLC24A5 SLC25A33 SLC26A4 SLC27A5 SLC2A8 SLC31A1 SLC37A1 SLC38A12 SLC39A10 SLC39A6 SLC3A2 SLC45A2 SLC5A6 SLC6A17 SLC7A2 SLC7A5 SLC7A6 SLC7A8 SMARCAD1 SMG1 SNCA SNRNP35 SNX12 SOCS6 SORT1 SOS1 SOX4 SPG21 SPTBN1 SQLE SQSTM1 SRSF7 SS18L1 ST3GAL6 STARD7 STEEP1 STXBP1 SULT2B1 SUPT5H SWAP70 TAF3 TAF4 TAF7L TAX1BP1 TBC1D14 TCFL5 TCTN3 TDG TDRD12 TFAP2A TFEB THAP11 THSD1 THSD7A TIMM10 TIMM13 TIMM17A TIMM50 TKFC TLE1 TM9SF2 TMED9 TMEM229B TNFRSF14 TOM1 TOMM40L TOP1MT TRAPPC2L TRIB1 TRIB2 TRIM27 TRIT1 TRO TRPM1 TSKU TSLIG3A TTYH2 TTYH3 TUBA1A TUBB2A TXNL4A TYR TYRO3 TYRP1 UBTD1 UCHL1 UCK1 UCKL1 UCP2 UGCG UGDH ULK4 UNC5B UPP1 USP36 USP38 USP46 USP53 UTP23 VAC14 VAT1 VDAC2 WDFY1 WDR43 WFS1 WNT4 XPOT YWHAZ ZBTB24 ZEB2 ZFP36L2 ZFP90 ZHX1 ZMPSTE24 ZNF24 ZNF37A ZNF398 ZNF503 ZNF593 ZNF595 ZSCAN12

Column: Table_1.xlsx-Regulons-EGR3
Genes (126): A2M ACAN ACP2 AEBP1 APOC1 APOC2 APOD ARHGAP15 ARHGEF40 ARMCX2 BMP2K BMPR1B C1orf74 CALR CBX4 CD36 CELSR2 CNKSR2 COL19A1 COL4A1 COL9A3 CXXC5 CYTL1 DAAM2 DERL3 DIRAS1 DMKN DNASE2B DRC8 DUSP6 EBF1 EGR1 EGR3 ERBB3 ETV3 EXTL1 FAM81A FBXO17 FHDC1 FHIT FKBP1A FLT1 FOXN2 FOXO1 FXYD3 FXYD6 GAS7 GLDC GPHN GPR82 GTF2A1 HAPLN3 HES1 HLA-DMB HYAL2 INPP5F INTS3 ITIH5 ITPR3 IVNS1ABP KAT2B KDELR3 KIF16B KLF9 KRABD5 LBH LEF1 LMCD1 LRRK2 LZTS1 MEX3C MPZ MTSS1 NDRG2 NFAT5 NFATC2 NIPAL2 NUP93 OTUD7B PCDH1 PCDH7 PCSK2 PHACTR1 PHETA2 PHLDA3 PLEKHA4 PLEKHB1 PMEPA1 PPM1A PPP2R2B PRKAR1A RASGRF1 RELL2 RLBP1 RNF24 RXRG SCML4 SCPEP1 SCRG1 SFMBT1 SHC4 SHROOM2 SLC20A1 SLC2A3 SNTB1 SOX13 SSX3 TBC1D14 TIAM1 TLE3 TMEM135 TMEM169 TMEM181 TMTC2 TOR1AIP1 TPD52L1 TRIM2 TRIM33 TRPM3 TRPV2 TSHZ1 UCN2 UGGT2 USP4 WARS1 ZBTB9

Column: Table_1.xlsx-Regulons-SOX6
Genes (100): ADIPOR1 AKT3 ANXA2 APOD ARHGEF9 ATP10B BCHE C10orf90 C1orf198 CARMIL1 CBLB CD109 CEP170 CHCHD10 CHL1 CUX1 CYTL1 DAAM2 DBF4B DCT DUSP4 DUSP6 ENOX1 ERBB3 EXTL1 FCGR2B FLRT3 FMN1 FXYD3 FYN GAS7 GEMIN8 GPC6 GPM6B HMBOX1 HMCN1 HSPA2 ID4 IGF2BP2 INSIG2 KANK1 LGI3 LMBRD1 LUM LYST LZTS1 MBNL2 MCC MEF2C MRAS MSC MXI1 NCAM1 NEDD9 NFATC2 NIN NLGN1 NRP2 PACSIN2 PLN PLP1 PMP2 PMP22 POU3F2 PTPRZ1 RAB8B RHOJ ROPN1B RPS6KA2 RPS6KA5 RTP4 S100A1 S100B SASH1 SCRG1 SEL1L SERF2 SHC4 SHROOM4 SLC1A4 SLC2A3 SLC35B2 SORBS2 SORL1 SOX5 SOX6 ST8SIA1 SYN3 TCF7L1 TESK2 TFAP2A TMEM181 TMEM229B TNC TNIK TRIM2 TTLL1 USP54 VWA5A ZNF827

Column: Table_1.xlsx-Regulons-NFATC2
Genes (267): ABCA5 ACTN4 AFAP1L2 AGA AHNAK AKT3 ALDH1A3 ANK3 ANKH AP1S2 ARAP3 ARHGEF2 ARHGEF40 ARNT2 ASB9 ATP10B ATP1A1 BAMBI BCL6 BCL9 BTBD3 C1orf21 CADM1 CADPS CALM1 CD109 CD36 CD70 CDC42BPA CDH19 CDK6 CEMIP CHD6 CHL1 CLMN CLN5 CNTN4 COL19A1 CPN1 CPT1A CSGALNACT1 CTHRC1 CTNNA1 CTTNBP2 CXXC5 CYTL1 DAAM2 DCAF8 DHRS3 DIXDC1 DLX5 DSP DSTN DUSP10 DUSP4 DUSP6 EDEM2 EGLN1 EGR3 EHD4 EMP1 EMP2 ENAH EPHA3 ERF FAP FAT1 FHDC1 FLRT3 FMN1 FN1 FOXC1 FRMD4A FRMD6 FZD7 GALNT2 GCHFR GDF15 GDPD1 GGPS1 GNAS GPC6 GSN H1-0 H3-3A HAPLN1 HES1 HEXIM2 HIVEP3 HLA-C HLA-DMB HMCN1 HMG20B HPCAL1 HYAL2 ICA1 IGF1 IGF2BP2 IL11RA INPP5F IRF2 IRS2 ISYNA1 ITGA3 ITGB8 ITM2C JARID2 KANK1 KDELR3 KLF9 LAMA4 LEF1 LGI3 LMCD1 LPAR3 LPAR6 LRAT LRATD2 LRRC28 LSAMP MAF MAML3 MAP1A MAP3K1 MBNL2 MCAM MCC MEF2A MICAL3 MMP15 MMP16 MXI1 NCAM1 NCK2 NCKAP5 NDRG2 NDUFS2 NFAT5 NFATC2 NLGN1 NPAS2 NR4A2 NRP2 OTUD7B PCDH1 PCDH7 PCDH9 PCSK2 PDGFA PDGFB PDS5B PEMT PHACTR2 PIGT PITPNC1 PLEC PLEKHB1 PLP1 PMEPA1 PMP2 PMP22 POGZ POLR2A POU3F2 PPT2 PREX1 PRRX1 PRSS23 PTGR3 PTOV1 PTPRA PTPRZ1 PYGB RAB13 RAB17 RAMP1 RARG RASA3 RCAN1 RHOJ RNF111 RNF125 RNF24 RNF43 ROBO1 RPS4X S100A10 SASH1 SCML4 SCUBE3 SDC2 SDHC SECISBP2L SEL1L SERPINE2 SERPINH1 SFRP1 SFT2D2 SFTPC SGK1 SH3KBP1 SHC4 SLC6A6 SNRPB2 SNTB1 SOBP SORBS2 SOX10 SOX13 SOX2 SOX4 SOX5 SOX6 SPARC SPRY1 SPRY2 SPRY4 SPSB3 SRGAP2 SSH1 SSX3 SV2A SVIL TANC1 TBC1D4 TBX2 TCF12 TET1 TFAP2B TGFA TIAM1 TIMP3 TM4SF1 TM9SF2 TMEM181 TMEM229B TMSB4X TMTC2 TNC TNFRSF19 TNRC6B TPD52L1 TPM2 TPT1 TRIM2 TRPM3 TSC22D1 TSHZ1 TSHZ2 TTLL1 TUBB2B TULP4 TXNIP UBE2L6 VSNL1 VWA1 VWA5A WWTR1 YIPF4 ZBTB37 ZCCHC24 ZEB1 ZFP36L1 ZMYM2 ZMYM5 ZMYND8 ZNF521

Column: Table_1.xlsx-Regulons-ELF1
Genes (542): A2M ABHD13 ABHD2 ABL2 ACBD5 ACOT13 ACOT7 ACP5 ACSL1 ACSL3 ACTR3 ADAM15 ADAM23 ADCY1 ADISSP AIFM2 ALAS1 ALDH1A1 ALG14 ALG3 ALKBH5 AMD1 AMOTL1 ANKRD10 ANKRD26 ANKRD28 ANXA4 AP1G2 AP1S2 APC APEH APOM ARAP3 ARF4 ARFGAP3 ARHGAP15 ARHGAP5 ARID4A ARID5B ARL5A ARL6IP5 ARMH3 ARPC1B ARPC2 ASB4 ASB7 ATG5 ATM ATP5PO ATP6AP2 ATP6V1D ATP6V1E2 ATP6V1H ATXN7 AZIN1 B2M BACH1 BAMBI BAZ1B BAZ2B BCAS3 BCHE BCL10 BCL2A1 BCL9 BOLA1 BORCS7 BTBD3 C14orf119 C1orf115 C1orf21 C6orf52 CA8 CALM3 CCDC50 CCDC88B CCL20 CCNB1IP1 CD109 CD164 CD276 CD36 CD63 CDC40 CDK11A CDKL3 CEP15 CFAP298 CGGBP1 CGREF1 CHD2 CHL1 CHST11 CIART CILK1 CITED1 CLCN3 CLEC2B CLIC1 CLIP1 CLOCK CMAS CNST COL11A1 COL14A1 COMMD3 COMT CREBL2 CREM CTBP2 CTDSPL CUL2 CXXC5 CYB5B CYBC1 CYBRD1 DAAM1 DAAM2 DBF4 DCAF11 DCBLD2 DCLRE1C DCPS DDIT3 DDX19B DERL2 DNAI3 DNAJB14 DNAJB9 DNAJC10 DNAJC28 DNAL4 DPP8 DRAM2 DSTN DUSP10 DVL2 DYNC1I2 DYNLL1 ECE2 EGLN1 EGLN2 EGR3 EIF2B5 EIF3E EIF4A2 EIF5A2 ELF1 ENOX2 ENTHD1 ENTPD4 EOMES EPC1 EPS8 ERBIN ESCO1 ESRP1 ETV1 ETV4 EXOC5 EXTL2 F12 FAM177A1 FBXO3 FCMR FCRLA FKBP14 FLAD1 FLOT1 FNBP4 FNDC3A FNTB FRMD4A FUNDC1 FXYD5 FYN G3BP2 GAD1 GALK2 GALNT7 GAS2L3 GAS7 GDF15 GHDC GIPC3 GNAI1 GORASP2 GPM6B GPR137B GPR180 GSTM4 GTF2B GTF3C3 H1-1 H6PD HBP1 HDHD2 HEATR5A HECTD1 HERPUD1 HEY1 HIGD1A HLTF HM13 HMG20A HMG20B HMGB1 HPF1 HPS1 HPS5 HTR2B HYAL2 ICAM1 IDH1 IDH3A IFI16 IFRD1 IFT27 IFT52 IFTAP IGF2BP2 IL17RA INO80C INTS6 IP6K2 IRF2 ISYNA1 ITGA7 ITGB1 ITGB7 ITPR2 ITPRIPL2 IVNS1ABP JKAMP JOSD1 KAT2B KHDRBS3 KIF3A KIF3C KIF6 KIFC3 KIN KRABD5 KRCC1 LAP3 LAPTM4A LGALS3 LGALS8 LITAF LPP LPXN LRGUK LRRC28 LRRC8D LSAMP LSG1 LXN LYPD1 LYPLAL1 LYRM1 LYRM2 LYST MACROD1 MAD2L1BP MANBAL MCOLN3 MED15 MED4 METTL2B MEX3C MFF MFGE8 MGST3 MITF MMS19 MOSPD3 MRPL1 MRPL44 MRPS28 MTHFS MTIF3 MTRES1 MTRF1 MTX2 MXI1 N4BP2L2 NCOA2 NCSTN NDE1 NDEL1 NDUFV2 NEU1 NFE2L2 NLGN1 NME6 NMNAT1 NNT NOX4 NPC2 NRP2 NSUN3 NUFIP1 NUFIP2 ODR4 OPA1 OTUD7B OXNAD1 P4HA2 PAFAH1B1 PAFAH1B3 PARN PATL1 PAX3 PBRM1 PCDH7 PCMT1 PCMTD1 PDXK PEX19 PFKFB4 PFN1 PHACTR2 PHETA2 PHF3 PHLDA1 PHLDA2 PHLDA3 PHTF2 PIGF PIGT PIP4K2A PIP4P2 PKN2 PLA2G4A PLD3 PLLP PLN PLPP5 PMEPA1 PNPLA8 POMP PPCS PPFIBP1 PPIC PPIL4 PPP1R14C PPP1R15A PPP2R3C PPP4R2 PPP5C PRKACB PRNP PROS1 PSAP PSMC2 PSME3IP1 PSMG2 PTGFRN PTMS PTP4A1 PTPRA PXK QDPR RAB10 RAB28 RAB29 RAB32 RAB4B RAB5A RAB7A RAB8B RASEF RBCK1 REEP6 RELL2 RERE REV3L RFC4 RNASEH2B RNF13 RNF14 RNF168 RNF19A RNF6 RNMT ROPN1 ROPN1B RPL26 RPL36AL RPL4 RPL5 RPP25 RTKN S100A11 SACK1H SACM1L SAT1 SCAMP2 SCOC SDCBP SEC22C SEC31A SEC63 SELENOW SERINC1 SETD4 SETD7 SFMBT1 SGK1 SHC4 SHISA4 SHKBP1 SIRAL1 SKAP2 SLC17A5 SLC23A2 SLC25A13 SLC33A1 SLC39A10 SLC39A8 SLC41A3 SLC75A1 SLC7A11 SLCO5A1 SLTM SMARCA2 SMARCAD1 SMNDC1 SNAPC2 SNRNP27 SNX1 SNX14 SNX17 SOCS4 SOS2 SOX2 SPART SPG21 SPICE1 SPP1 SQSTM1 SRP54 SRPRA ST3GAL2 ST3GAL6 ST8SIA1 STAG3 STAMBP STAT6 STIM2 STK16 STX3 STXBP2 STYXL1 SV2A SYNM TAF1B TBCB TBP TCTN3 TDRD3 TFG TGDS TGFBR3 TGIF1 THBS2 TIGAR TINF2 TLNRD1 TM9SF2 TMED3 TMEM101 TMEM128 TMEM181 TMEM192 TMEM204 TMEM41A TMEM60 TMEM70 TMEM97 TMF1 TMTC1 TNS3 TOR1AIP1 TPP2 TPT1 TRA2B TRAF3IP2 TRAPPC1 TRAPPC6A TRIM33 TRIM38 TRIP11 TRIP4 TSC22D1 TSC22D3 TSC22D4 TSNAX TSPAN14 TSPAN4 TTC14 TTLL7 TXNDC9 TXNIP TYMP U2AF1 UBA3 UBAC2 UBE2J1 UBL3 UBR4 UBTD1 UGDH UPP1 UROS USO1 USP6NL VAMP2 VMA12 VPS52 WASL WBP2 WBP2NL WDFY1 WSB1 XPNPEP1 YIPF4 YWHAG ZC3H11A ZC3H13 ZCCHC14 ZCWPW1 ZDHHC9 ZFAND6 ZFHX3 ZFP91 ZNF274 ZNF292 ZNF608 ZNF644 ZNF697 ZSCAN21

Column: Table_1.xlsx-Regulons-ETV4
Genes (652): AASDH ABCB5 ABHD13 ABHD2 ACOT7 ACSL3 ACTN4 ADD3 ADGRF1 ADGRG6 ADORA2B ADSL AGTRAP AHNAK ALAS1 ALDH7A1 ALKBH8 AMOT ANKRD10 ANKRD30A ANKRD54 ANKRD6 ANPEP APIP APOC1 ARG2 ARHGAP12 ARHGAP32 ARHGAP5 ARL13B ARL2 ART3 ASB9 ASPHD1 ASRGL1 ATF4 ATM ATOH8 B3GAT1 B3GAT3 BBLN BCCIP BET1 BID BIN3 BTBD3 BTF3 BTN3A2 C10orf90 C15orf40 C17orf75 C19orf33 C1QBP C1orf35 CACNG8 CAMK4 CAMTA1 CAPG CARD19 CAT CBS CBX5 CCDC102B CCDC25 CCDC51 CCDC71 CCNO CD109 CD22 CD70 CD74 CD96 CDC25B CDK11A CDK11B CDK5 CEMIP CEMIP2 CENPH CEP57 CEP63 CFAP68 CHCHD2 CHD4 CHD6 CIAPIN1 CISD3 CLDN4 CLIP4 CLK3 CLPX CNPY4 COASY COLEC11 COMT COPS5 COQ9 COX10 COX17 COX7A2 COX7B2 CPB2 CPN1 CPSF3 CRBN CREM CSGALNACT1 CSKMT CSPG4 CTBP1 CTDNEP1 CTNNBIP1 CUEDC2 CYRIB DBT DCBLD2 DCPS DDIT4 DEPDC1B DHPS DHRS3 DHX33 DHX35 DLK2 DLL3 DMAC2 DMKN DNAJC18 DNM1 DOC2A DPAGT1 DTX1 DUSP4 DUSP6 DYNLT3 DZIP1 EAPP ECE2 EFNA1 EFNB3 EHBP1 EHD3 EIF1AD EIF2A EIF2B2 EIF2B5 EIF3H EIF3L EIF3M EIF4A1 EIF5A ELF1 ELMO1 EMB EME1 EMP2 EPHB4 ERBB3 ERCC1 ETFB ETV4 ETV5 EXOSC3 EXOSC5 EXOSC7 FADS1 FAIM FAM78A FARSA FBXO17 FBXO22 FBXO32 FBXO4 FBXO7 FCER1G FCGR2B FGFRL1 FIBP FKBP11 FLRT3 FMNL2 FOSB FRA10AC1 FRMD4A FRMD4B FRMD8 FSCN1 FSD1 FST FUZ FXYD3 FYRD1 G6PC3 GABARAPL1 GANAB GAPDHS GAS7 GDAP2 GDF15 GFPT2 GGPS1 GMPS GNE GNPDA1 GOSR1 GOT1 GPC6 GPR153 GRAMD1B GRPEL2 GTPBP3 GTSF1 H1-3 HAGHL HAPLN1 HAUS4 HAUS6 HDAC5 HEY1 HIF1AN HINT2 HIP1 HIVEP3 HLA-DPB1 HLA-DRA HLA-DRB5 HMBS HMGA1 HMMR HNRNPA1 HNRNPA2B1 HOXB7 HOXC8 HRCT1 HTN1 HTR2B HTRA1 IBTK ICA1 IDE IDH1 IER3 IFT20 IGF1R IGF2BP2 IGFBP2 IL24 IMMP2L INHBA IRS2 ISG20 ITGA10 ITGA7 ITGB4 JAGN1 KAT5 KAZALD1 KCNN4 KDELR3 KDR KHDRBS3 KIAA0040 KIF6 KIF9 KLF5 KLRG1 KRT14 KRT27 KRT8 LAP3 LBX2 LEMD1 LEO1 LGALS1 LMCD1 LOXL4 LPL LRATD2 LRRC34 LRRC58 LRRFIP2 LTV1 LY6E LYRM7 LYZ LZTS2 MACROD1 MAGEA4 MAGEF1 MANSC1 MAP3K11 MAPDA MARF1 MBTPS2 MCOLN3 MDH2 MDN1 MED11 MED28 MED30 MELTF MEOX2 METTL27 METTL2B MEX3A MFAP2 MIA MID1IP1 MIIP MINPP1 MLLT6 MOCOS MORF4L1 MORN4 MOSMO MPDU1 MPG MPI MPV17 MRPL10 MRPL16 MRPL35 MRPS22 MRPS26 MRPS27 MRPS28 MRPS30 MT2A MTAP MTHFS MTMR2 MYL5 MYO19 MYSM1 MZT2B NAA11 NAA38 NBEAL1 NBR1 NCOA7 NDE1 NDEL1 NDUFAF2 NDUFAF4 NEDD4L NES NFKB1 NFKB2 NFKBIZ NHERF2 NHP2 NIPSNAP1 NLGN4X NMB NMD3 NME2 NOB1 NPAS2 NPM1 NR1H3 NR2F6 NRP2 NSMCE1 NTM NUB1 NUBP1 NUDCD2 NUDT21 NUDT5 OAF OAS1 OLFML3 OMA1 ORAI3 ORC3 ORC5 OSBPL10 OTUB1 OTUD6B OXA1L P3H4 PACSIN3 PAIP1 PAN2 PARK7 PCBP4 PCGF2 PCOLCE PDCD11 PDCD4 PDP1 PDZD2 PELP1 PERP PFN1 PGBD4 PGGHG PGLS PHF3 PHGDH PHLDA1 PHLDA2 PIGP PIMREG PIR PMP22 PMPCB POLDIP2 POLR2C POLR2H POM121C POU3F2 PPCDC PPFIBP1 PPM1F PPM1N PPP1R9A PPP4C PPP5C PPT2 PRDX5 PREX1 PRKAG1 PRKAR1B PRKCZ PRKDC PRPF19 PRR4 PRRX1 PSAT1 PSMA4 PSMB7 PSMD6 PSMD7 PSME3IP1 PSMG4 PTGES PTP4A3 PTPRH PUM3 PYCR2 PYM1 PYROXD2 RAB17 RAB1B RAB4B RABEP1 RAD23A RANGRF RARS2 RASGRF1 RB1CC1 RDH5 RFESD RFT1 RHOC RHOF RILPL2 RLBP1 RNASEH2B ROPN1 RP9 RPL18A RPL19 RPL23A RPL26 RPL27 RPL3 RPL30 RPL37A RPL4 RPL41 RPLP0 RPLP1 RPP25 RPS14 RPS16 RPS23 RPS24 RPS25 RPS29 RPS3 RPS4X RPS6 RPS6KA3 RPS7 RSL1D1 RTKN RUMY2 RUSF1 RUVBL1 RYBP S100A1 S100A13 S100A3 S100A4 S100A6 SALL1 SARS2 SAV1 SCAMP1 SCD SCFD2 SCO1 SCYL1 SDC3 SDR39U1 SEC11A SELENOH SEMA6B SERPINE2 SEZ6L2 SFT2D1 SH3BP1 SH3KBP1 SH3PXD2A SHISA2 SHISA4 SHMT1 SHQ1 SLC12A2 SLC16A5 SLC17A9 SLC25A26 SLC26A2 SLC39A11 SLC43A3 SLC48A1 SLC67A1 SLC75A1 SLC7A11 SLCO4A1 SLTM SMARCA4 SMOX SNAPC2 SNCG SNRPN SNUPN SNX10 SOBP SOHLH2 SORBS3 SOX10 SOX5 SPACA9 SPAG7 SPATA13 SPATA20 SPATA6 SPESP1 SPRY1 SPRY2 SRPRA SRSF7 SSH1 SSRP1 ST3GAL4 ST3GAL6 ST6GAL1 ST8SIA1 STIM2 STK10 STN1 STX3 SULT2B1 SV2A SYT14 TATDN3 TBCA TBL1X TCEA2 TCF7L2 TDRKH TFF2 TGFA TGIF2 THG1L THOC7 TIMM10 TIMP1 TINAGL1 TIRAP TMED3 TMEM101 TMEM128 TMEM161B TMEM216 TMEM53 TMEM60 TMF1 TMX2 TMX4 TNFRSF19 TNNT1 TOP3B TP53 TRA2B TRAF3IP2 TRAF7 TRAPPC4 TRIM16 TRIM33 TRMT112 TRMT6 TRNP1 TRPM7 TRPT1 TRPV4 TSHZ2 TST TTC9C TXNDC17 TYSND1 TYW1 TYW3 UBAC2 UBE2L6 UBE2S UBL7 UBXN1 UNC119 UPP1 UQCC6 USE1 USF2 USP11 USP8 UTP4 VASH1 VGF WBP2 WDR55 WDR72 WDR73 WDR74 WIPF1 WNK4 WWTR1 XTBD1 YIPF6 ZBED3 ZBTB38 ZBTB44 ZC3H13 ZC3HC1 ZFP91 ZKSCAN1 ZNF609 ZNF697 ZNF706 ZNG1F

Column: Table_1.xlsx-Regulons-JUN
Genes (977): ABCA1 ABCA3 ABCB1 ABCB8 ABCC3 ABCG2 ABHD11 ABHD5 ABI2 ABL2 ABLIM3 ACAP3 ACTB ACTN1 ACTR1B ADAM12 ADAM15 ADAM9 ADAMTS1 ADAMTS12 ADAMTS6 ADAMTSL1 ADCY3 ADI1 ADM ADRB2 AFAP1 AFP AGAP1 AGPS AHNAK2 AHR AIG1 AKNA AKT1S1 ALCAM ALPK2 AMFR AMIGO2 AMOTL2 ANAPC11 ANKRD1 ANKRD13A ANKRD18A ANKRD29 ANKRD52 ANLN ANO10 ANTXR2 ANXA10 AOPEP AP2A2 AP3M2 APBB2 APEX2 APPL1 ARFGEF3 ARHGAP10 ARHGAP18 ARHGAP22 ARHGAP29 ARHGDIB ARHGEF12 ARHGEF17 ARHGEF18 ARL4A ARL4C ARPC2 ARSJ ASAP1 ASB1 ASL ASPH ASXL1 ATF3 ATF5 ATG7 ATP11C ATP1B1 ATP8B1 ATXN1 AVL9 AXL B3GALT5 B3GNT5 B4GALT1 B4GALT2 BARD1 BBS7 BCAM BCAR1 BCAS4 BCAT1 BCL10 BCL2L1 BCL7B BCR BDKRB1 BDNF BEND6 BICC1 BIN1 BIRC3 BLCAP BLTP3A BMAL2 BOK C12orf75 C18orf21 C1GALT1 C1R C5orf46 C6orf141 CA12 CAMK2G CANT1 CAP2 CAPN2 CARD10 CAV1 CAV2 CAVIN1 CCBE1 CCDC150 CCDC50 CCDC80 CCDC82 CCDC9B CCM2 CCN1 CCN2 CCND3 CCNE2 CCNYL1 CD163L1 CD44 CD47 CD82 CDA CDC42BPA CDC42EP1 CDC42EP2 CDC42SE2 CDC50A CDC6 CDH2 CDH4 CDK13 CDK15 CDK6 CDKN1A CDV3 CEBPB CEP152 CFAP298 CFLAR CHML CHMP4B CHPF2 CHRDL1 CITED2 CIZ1 CKAP4 CLCF1 CLDN1 CLIP1 CLTB CLU CMIP CMPK1 CNKSR3 CNOT12 CNTLN CNTNAP3 COBLL1 COL12A1 COL13A1 COL18A1 COL5A1 COL5A2 COL6A1 COL8A1 COLEC10 COMMD7 COTL1 CPA4 CPNE2 CPNE7 CRAT CRCP CREB1 CREB3 CREB3L1 CREB5 CRIM1 CRISPLD2 CRLS1 CSF1 CSNK1D CSNK2A2 CTDSP1 CTNNAL1 CTNND1 CUL4B CUX1 CYBRD1 CYLD CYP2S1 DAPK3 DAPL1 DDAH1 DENND1A DENND1B DENND2A DENND3 DGKD DGKE DGKH DIAPH1 DIAPH3 DIO2 DIS3L DKK1 DLC1 DLGAP4 DLX1 DNAH11 DNAJC10 DNER DNMBP DOCK10 DOCK2 DOCK5 DOCK9 DPF1 DPF3 DPYD DPYSL2 DRD2 DSE DSEL DSG2 DST DTX2 DUSP1 DUSP14 DVL1 DYRK2 E2F1 E2F7 E2F8 ECE1 ECPAS EDIL3 EDN1 EEPD1 EFHD2 EFNA5 EFNB2 EHD1 EHD2 ELAPOR1 ELF4 ELFN2 ELK3 ELL2 EMD ENC1 EPAS1 EPHA2 EPHB2 ERCC6L EREG ERI1 ERRFI1 ETS2 EVI2A EVI2B EXOG EXPH5 EXT1 F2R F2RL2 F3 FAF1 FAM107B FAM111B FAM120A FAM171A1 FAM241A FAM24B FAM3A FAM53C FARS2 FAT1 FAT4 FBLIM1 FBN1 FBRS FBXL3 FBXO32 FBXW11 FEM1C FERMT2 FERMT3 FEZ2 FGF2 FGF5 FGFR1 FHIP2A FHL2 FHOD3 FIGNL1 FKTN FLCN FLNA FLNC FN1 FN3KRP FNDC3B FOSB FOSL1 FOSL2 FOXA1 FOXC1 FOXD1 FOXN3 FOXP1 FRMD6 FSTL3 FTL G0S2 GABPB2 GABRA2 GABRA3 GABRE GABRQ GADD45A GADD45B GALNT10 GALNT12 GALNT7 GAS6 GATD1 GBE1 GCLM GDE1 GEM GFRA1 GIGYF2 GIT2 GKAP1 GLIPR1 GLRB GMEB2 GNA12 GNB2 GNGT1 GNPNAT1 GOLIM4 GOLM1 GOLPH3 GPC1 GPR176 GPR39 GPR85 GPRC5A GPRC5B GPX8 GRB2 GRK6 GSDME GTF2E2 GXYLT1 H2BC5 HAS2 HBEGF HDAC3 HDAC9 HDLBP HEG1 HERPUD2 HIPK2 HMGA2 HOMER3 HOXA3 HOXA7 HOXB7 HOXD4 HPCAL1 HRH1 HSF2BP HSPA4L HTATIP2 HTATSF1 HYCC1 ICMT ID1 IDS IER5 IER5L IGFN1 IL13RA1 IL15 IL1B IL1RAPL1 IL6 IL6ST IL7 IL7R INF2 ING3 INPP1 INSYN2B IPO5 IRAK1 IRF1 IRF2BP2 IRS1 ITGA2 ITGA3 ITGA5 ITGAV ITGB5 ITM2B ITPKA JAG1 JPH2 JUN JUND KANK2 KATNAL1 KCNMA1 KCTD14 KCTD7 KDELR2 KIAA1549 KIAA1586 KIAA2013 KIF3B KITLG KLC1 KLF10 KLF16 KLF6 KLF7 KLHL23 KLHL4 KPNA4 KRT15 KRT7 KRT8 KRT80 KRT81 LAMA3 LAMB3 LARP6 LAS1L LASP1 LETM2 LHFPL6 LIF LIMA1 LMNB2 LMO7 LNPK LOX LOXL2 LPAR1 LPIN2 LPP LRIG1 LRRC17 LRRC8A LRRC8C LRRC8E LTBP1 LY96 LYPD6 LYPD6B MAFK MAGI1 MAN2A1 MAP1B MAP4 MAPKAP1 MAPKAPK2 MARCKS MARK3 MAST2 MBD2 MBD5 MBNL1 MBOAT7 MCL1 MCUB MEIS2 MET METAP1 METRNL MFSD8 MGAT5B MGST1 MIB1 MICAL2 MICALL2 MIDN MKLN1 MLH3 MLKL MLPH MMD MMP1 MMP2 MPP3 MPRIP MSL3 MSRB3 MT1X MTCH1 MVP MXRA7 MYADM MYBL1 MYCT1 MYD88 MYEOV MYH9 MYLK MYO1B MYO1C MYO5B MYOF MYPN NADSYN1 NAT14 NAV3 NCEH1 NCKAP1 NCOA1 NCS1 NDP NDUFA10 NECTIN2 NECTIN3 NEK6 NET1 NETO2 NEXN NF2 NFE2L3 NFIB NFIL3 NFIX NFX1 NGF NHS NIBAN1 NIBAN2 NINJ1 NLRC5 NMNAT2 NMT2 NMU NOTCH2 NPC1 NPLOC4 NPTX1 NR1D2 NR2F1 NR2F2 NR3C1 NRG1 NRIP3 NRP1 NSD2 NTN4 NUAK1 NUAK2 NUDT19 NUP153 NUP188 NUP62 NXT2 OCRL ODC1 ODF2 OPHN1 OSBPL6 OSMR OXSR1 OXTR P3H2 P4HTM PABIR2 PALLD PALS1 PAPPA PAPPA2 PAPSS2 PARP12 PAWR PBX3 PCGF5 PCYT2 PDCD1LG2 PDE1C PDE5A PDE7A PDGFA PDGFC PDLIM1 PDLIM5 PDLIM7 PDPK1 PEG10 PEX2 PGRMC1 PGRMC2 PHF1 PHF2 PHKB PHLDA2 PHOSPHO2 PID1 PIK3C2A PIP5K1C PITRM1 PKP2 PKP4 PLAGL2 PLAT PLAU PLAUR PLCB3 PLCB4 PLEK2 PLEKHA3 PLEKHN1 PLK2 PLPP1 PMAIP1 PNPLA2 PODXL POGLUT3 POLE3 POLE4 POU2F2 PPDPF PPP1R12C PPP1R14A PPP1R14B PPP1R15A PPP1R15B PPP1R1C PPP2CB PPP2R2A PPP2R2B PPP3CA PPP4R1 PRELID2 PRKACB PRKAG2 PRKCA PRKCI PROCR PRPS2 PRSS12 PRSS23 PTGES2 PTHLH PTPN11 PTPN14 PTPN2 PTPRB PTPRF PTPRK PTPRN2 PTPRR PTX3 PURB PVR PXDN QKI QSOX1 QSOX2 QTGAL RAB11FIP5 RAB27B RAB30 RAB3B RAB5IF RAC2 RAI14 RAP1GAP2 RAPGEF2 RARB RASSF1 RBBP8 RBFOX2 RBL1 RBM12B RBMS1 RBPMS RCN1 RELA RELB RFTN1 RFWD3 RGS17 RGS3 RGS7 RHOBTB3 RHOG RIN1 RIN2 RIPK2 RND3 RNF213 RNF220 RNF25 RNPEPL1 ROCK1 ROS1 RPE RPL27A RPLP2 RPS6KA4 RPTOR RRAS RRAS2 RRS1 RTN4 RUNX1 RUNX2 S100A3 SACK1G SACS SAMD10 SAMD12 SAMD4B SAP130 SBNO2 SCAF1 SCARA3 SCN9A SDC1 SDC4 SEC14L1 SEC23A SEC24D SEH1L SEMA3A SEMA3C SERP1 SERPINB2 SERPINE1 SETD7 SFRP1 SGMS2 SH2D4A SH3BP2 SH3BP4 SH3RF1 SHISA5 SIPA1L1 SIRT7 SIX1 SKAP2 SLC10A3 SLC12A8 SLC14A1 SLC16A14 SLC25A25 SLC25A38 SLC29A1 SLC2A1 SLC2A8 SLC30A7 SLC35D1 SLC38A1 SLC38A10 SLC38A2 SLC39A9 SLC4A2 SLC4A3 SLC4A7 SLC7A1 SLC8A1 SLC9D1 SLIT2 SMAD3 SMARCAL1 SMCHD1 SMURF1 SMURF2 SNAP25 SOCS2 SOCS3 SOX12 SOX9 SPAG16 SPAG4 SPATS2L SPEG SPG7 SPHK1 SPIN1 SPIN4 SPOCD1 SPOCK1 SPTLC3 SRGAP1 SRGN SRSF6 SSBP2 SSBP4 ST3GAL2 ST6GALNAC4 STAG1 STAMBPL1 STARD13 STAT6 STAU2 STC1 STC2 STEAP3 STK39 STK40 STMN3 STRN4 STX1A STXBP2 SUMO3 SUN1 SUN2 SURF4 SUSD1 SYBU SYNC SYNE1 TAF10 TAPBP TAX1BP3 TBC1D2 TBX3 TBXAS1 TCEAL1 TCF3 TCF4 TES TEX2 TFDP2 TFE3 TFPI TGFB2 TGFBI THBS1 THSD4 TIPARP TJP1 TJP2 TLCD3A TLK1 TLK2 TMCO4 TMEM106B TMEM109 TMEM123 TMEM156 TMEM158 TMEM168 TMEM185B TMEM200A TMEM218 TMEM250 TMEM40 TMEM62 TMEM87B TMOD3 TNFAIP2 TNFRSF12A TNFRSF21 TNIP1 TNRC18 TNS3 TOX2 TPBG TPM1 TPM4 TRAF2 TRAF3 TRAM2 TREX1 TRHDE TRIM25 TRIM38 TRIM45 TRIM5 TRIM58 TRIML2 TRIO TSC22D2 TSLP TSPAN5 TSPYL4 TTC7A TTLL5 TUT7 TWIST1 TWSG1 TXNRD1 UAP1 UBE2E3 UBE2R2 UBE2Z UBQLN1 UBQLN2 UGGT1 ULK1 UNC119B USP12 USP38 UTRN VAMP4 VANGL1 VARS1 VAV2 VCL VDR VEGFC VIT VOPP1 VPS13B VRK2 WDFY3 WDR1 WEE1 WIPF2 WLS WRNIP1 WWC2 XIAP XPOT XRRA1 YKT6 ZBTB35 ZBTB7B ZDHHC2 ZDHHC7 ZFAND2B ZFP36L1 ZHX3 ZIC2 ZMAT4 ZMIZ2 ZMYND19 ZNF217 ZNF274 ZNF397 ZNF438 ZNF469 ZNF582 ZNF583 ZNF600 ZNF611 ZNF639 ZNF655 ZNF680 ZNF701 ZNF75A ZNF770 ZNF787 ZNF841 ZSWIM6 ZXDB ZYX

Column: Table_1.xlsx-Regulons-SOX9
Genes (480): ABCA1 ABCC3 ABLIM1 ABLIM3 ACO1 ACSL4 ACVR1 ACVR2A ADAM12 ADAMTS1 ADAMTS6 ADAMTSL1 ADGRB2 AGFG1 AGPAT3 AGPAT4 AHDC1 AK3 AKNA AMMECR1 AMOTL2 ANKRD13A ANKRD29 ANTXR2 ANXA1 APBB2 ARHGEF37 ARID5A ARL4C ASAP2 ASL ATG7 ATP11C ATP13A3 ATXN1 AXL B3GNT5 BAG3 BASP1 BAZ2B BCL2L13 BCR BDNF BEND6 BEX1 BFSP1 BIN1 BLCAP BRPF3 C1QTNF1 C5orf46 CA12 CACNA1C CACNA2D3 CALB2 CAMK2D CAMK2G CAPN1 CAV2 CCBE1 CCDC80 CCN1 CCN2 CCNQ CD163L1 CDC14B CDC42EP1 CDC42EP4 CDH6 CDK6 CEBPG CHSY1 CILK1 CITED2 CLDN1 CLDN12 CLU CMIP CNKSR3 COL12A1 COL13A1 COL18A1 COL4A5 COL5A2 COMMD7 CREB5 CTDP1 CUEDC1 CUL1 CUL4B CYLD DCBLD1 DDAH1 DDX23 DENND1A DGKZ DIO2 DNAH5 DNAJB4 DNER DOCK9 DOP1B DPF3 DPYSL3 DST DTNA DTX2 DUSP7 E2F7 ECE1 EDIL3 EFEMP1 EIF2AK1 ELF4 ELFN2 ELK3 ENC1 EPAS1 ERBIN ERCC3 ETS2 EXOC2 EXOG EXT1 F3 FADS2 FAM110A FAM171A1 FAM20B FAM24B FBLIM1 FBN1 FBN2 FBXL8 FHL2 FHL3 FIGN FLNC FOSL2 FOXA1 FOXD1 FOXN3 FOXO3 FOXP1 FOXP4 FRMD6 FUBP3 G0S2 GALNT7 GATA2 GBE1 GCNT1 GFRA1 GLG1 GLIPR1 GLIS2 GLIS3 GNAO1 GPSM2 GTF3C3 GULP1 HAPSTR1 HAS2 HDAC7 HEATR3 HEBP2 HEG1 HIPK2 HIVEP1 HMGN4 HNMT HOXA3 HOXB5 HRH1 HTATIP2 ID1 IER3 IGF2BP3 IL11 IL6ST ILDR2 INO80D INSIG2 IPO4 IRF2BP2 IRS1 ITCH ITFG1 ITGA2 ITGB1 ITPR3 JAG1 JUN JUND KCNS3 KCTD1 KITLG KLF2 KLF7 KLHL5 KRT15 LAMC1 LARP6 LEMD2 LGR4 LIFR LIMS1 LIN7C LOXL2 LPAR1 LPIN2 LRP11 LTBP1 MAFG MAFK MAGI1 MAML1 MAP3K3 MAP3K9 MAP4K4 MAP7D1 MAPK14 MAPRE3 MARCKS MAST4 MBD1 ME2 MECOM MED6 MEIS2 MET METRNL MFSD2A MGAT5B MGST1 MICAL2 MICALL2 MID1 MIDN MLPH MMP1 MMP3 MORF4L2 MSRB3 MTSS2 MYH9 MYLK MYO1B MYPN NAV3 NCKAP1 NCOA2 NCOA5 NDP NEDD1 NEDD4 NEK6 NET1 NF2 NGEF NIBAN2 NMNAT2 NPTX1 NR2F1 NR2F2 NR3C1 NR5A2 NRG1 NRIP3 NRP1 NTN4 NUAK1 NUP153 ODAD2 ODC1 ORC2 OSMR OXSR1 PALLD PAPPA PDE1C PDGFB PDGFC PDK1 PDLIM5 PHC2 PLAGL2 PLAU PLEKHA3 PLOD2 PLS3 PORCN PPP2R5C PPP3CA PPP3CB PPP4R1 PRDM10 PRICKLE1 PRKCA PRR13 PRSS12 PRSS23 PTPN12 PTPRB PTPRN2 PTPRR PWWP2A PXDN PXN RAB27B RAB3B RAI14 RALY RANGAP1 RARB RASAL2 RBFOX2 RBMS3 RC3H2 RCN1 RFFL RFK RFWD3 RHOBTB1 RIN2 RND3 RNF10 RNF138 RNF139 RNF216 ROCK1 ROS1 RPA3 RPL17 RRM2B RUNX1 RUNX2 S1PR3 SCG2 SCN2A SDC1 SDC4 SDK1 SEC24B SEMA3C SEMA3D SEMA4B SERBP1 SERPINE1 SETD7 SFRP1 SGMS1 SGMS2 SH3BP4 SH3D19 SH3GLB2 SH3KBP1 SHISAL1 SIPA1L1 SIX1 SKAP2 SLC25A37 SLC43A2 SLC44A3 SLC4A3 SLC4A7 SLC6A6 SLC9A7 SLMAP SMAD3 SMURF2 SNAP25 SOCS3 SOX9 SPAG1 SPATS2L SPHK1 SPIN1 SPTAN1 SPTLC3 STAM2 STARD13 STAT3 STAT5B STC1 STC2 STEAP3 STK40 STMN3 STX16 SUN2 SYTL2 SYTL3 TBC1D5 TBC1D8B TBX3 TCF12 TES TET2 TGFB2 TGFBI THBS1 TIPARP TJP1 TJP2 TMBIM1 TMEM156 TMEM158 TMEM168 TMEM200A TMEM263 TMEM40 TNS3 TOB2 TPBG TPK1 TRA2A TRAF3 TRIM5 TRIM58 TRIM59 TRIM8 TRMT2B TRPC4 TSC22D2 TSHZ3 TSPYL4 TTBK2 UACA UBE2E3 UBE2H UBE2Q2 UBE2Z UFM1 UNC13B URGCP USP24 USP47 VANGL1 VAPA VAV2 VEGFA VEGFC VIPR1 VIT VPS13B VPS13D VPS37C WASHC4 WDR20 WDR41 WDR5 WEE1 WHAMM WNT5A WNT5B WWP2 YPEL5 ZBTB20 ZBTB6 ZC3H7B ZDHHC9 ZFP36L1 ZG16B ZIC2 ZMAT4 ZNF12 ZNF227 ZNF282 ZNF385D ZNF397 ZNF540 ZNF606 ZNF652 ZNF680 ZNF703 ZNHIT6 ZNRF1 ZSWIM4 ZSWIM6
